Paper: PMC10229874
Gene lists read by software from the paper's tables and supplementary files (Rummagene). Names were converted to human gene symbols, whatever the organism studied; row order is not kept.

Column: Table_2.xlsx-Endothelial-C4-Hit_in_Query_List
Caption: Click here for additional data file
Genes (7): ATP1B3, CFH, LYZ, S100A6, SPP1, TFF1, THSD7A

Column: Table_1.xlsx-S1-TMEMgene-Gene
Caption: Click here for additional data file
Genes (253): ANO1, ANO10, ANO5, ANO6, ANO7, ANO8, ANO9, ARHGAP42, B3GNT3, C2CD2, C2CD2L, CATSPERH, CCDC200, CDC50A, CDC50B, CEMIP2, CLRN3, CLTRN, CNEP1R1, CNPY2, DMAC1, DOLK, DRAM2, ELP6, EMC3, EMC4, EMC6, ENTREP2, EVA1A, FAABTP, FAM156A, FAM156B, FAM174A, HGSNAT, IGFLR1, LDAF1, LMF1, LMF2, LYSET, MACO1, MMGT1, NALF2, NDC1, NEMP1, NEMP2, ORAI1, ORAI2, ORAI3, PACC1, PGAP4, PGAP6, PIP4P1, PIP4P2, RNFT2, RXYLT1, SARAF, SGMS1, SHISA2, SHISA4, SLC35D4, SLC35G1, SLC35G2, SLC38A12, SLC68A1, STIMATE, STIMATE-MUSTN1, STING1, TLCD4, TLCD4-RWDD3, TLCD5, TMEM100, TMEM101, TMEM102, TMEM106A, TMEM106B, TMEM106C, TMEM107, TMEM109, TMEM11, TMEM115, TMEM116, TMEM117, TMEM119, TMEM120A, TMEM120B, TMEM121, TMEM123, TMEM125, TMEM126A, TMEM126B, TMEM127, TMEM128, TMEM129, TMEM130, TMEM131, TMEM131L, TMEM132A, TMEM132C, TMEM134, TMEM135, TMEM138, TMEM139, TMEM140, TMEM141, TMEM143, TMEM144, TMEM145, TMEM147, TMEM14A, TMEM14B, TMEM14C, TMEM150A, TMEM150B, TMEM150C, TMEM151A, TMEM154, TMEM156, TMEM158, TMEM160, TMEM161A, TMEM161B, TMEM163, TMEM164, TMEM165, TMEM167A, TMEM167B, TMEM168, TMEM17, TMEM170A, TMEM170B, TMEM171, TMEM175, TMEM176A, TMEM176B, TMEM177, TMEM178A, TMEM179, TMEM179B, TMEM18, TMEM181, TMEM182, TMEM183A, TMEM184A, TMEM184B, TMEM184C, TMEM185A, TMEM185B, TMEM186, TMEM187, TMEM191B, TMEM191C, TMEM192, TMEM198, TMEM200A, TMEM200B, TMEM201, TMEM203, TMEM204, TMEM205, TMEM208, TMEM209, TMEM214, TMEM216, TMEM217, TMEM218, TMEM219, TMEM220, TMEM222, TMEM223, TMEM225B, TMEM229B, TMEM230, TMEM231, TMEM232, TMEM234, TMEM237, TMEM238, TMEM240, TMEM242, TMEM243, TMEM245, TMEM248, TMEM25, TMEM250, TMEM253, TMEM254, TMEM255B, TMEM256, TMEM258, TMEM259, TMEM260, TMEM263, TMEM265, TMEM266, TMEM267, TMEM268, TMEM273, TMEM33, TMEM35B, TMEM37, TMEM38A, TMEM38B, TMEM39A, TMEM39B, TMEM41A, TMEM41B, TMEM42, TMEM43, TMEM44, TMEM45A, TMEM45B, TMEM47, TMEM50A, TMEM50B, TMEM51, TMEM52, TMEM53, TMEM54, TMEM59, TMEM59L, TMEM60, TMEM61, TMEM62, TMEM63A, TMEM63B, TMEM63C, TMEM64, TMEM65, TMEM67, TMEM68, TMEM69, TMEM70, TMEM71, TMEM74B, TMEM79, TMEM80, TMEM81, TMEM86A, TMEM86B, TMEM87A, TMEM87B, TMEM88, TMEM8B, TMEM9, TMEM91, TMEM92, TMEM94, TMEM97, TMEM98, TMEM9B, TPRA1, TRAPPC10, VMA12

Column: Table_1.xlsx-S2-bulkDGE-Id
Caption: Click here for additional data file
Genes (126): ANO1, ANO10, ANO6, ANO7, ARHGAP42, B3GNT3, CACNG4, CDC50B, CEMIP2, CLRN3, CNPY2, DMAC1, DRAM2, ELP6, EMC3, EMC4, FAABTP, LDAF1, LYSET, MMGT1, NDC1, NEMP2, ORAI1, ORAI2, ORAI3, PACC1, PEDS1, PIP4P2, RNFT2, SHISA2, SHISA4, SLC68A1, STING1, TMEM102, TMEM106B, TMEM109, TMEM11, TMEM115, TMEM117, TMEM119, TMEM123, TMEM126B, TMEM127, TMEM128, TMEM130, TMEM131L, TMEM132A, TMEM135, TMEM138, TMEM139, TMEM140, TMEM141, TMEM14B, TMEM14C, TMEM150B, TMEM154, TMEM156, TMEM158, TMEM165, TMEM167A, TMEM167B, TMEM168, TMEM170A, TMEM171, TMEM176A, TMEM176B, TMEM177, TMEM179B, TMEM182, TMEM183A, TMEM184B, TMEM185A, TMEM185B, TMEM200A, TMEM200B, TMEM203, TMEM204, TMEM205, TMEM208, TMEM216, TMEM219, TMEM222, TMEM223, TMEM230, TMEM237, TMEM240, TMEM248, TMEM250, TMEM265, TMEM266, TMEM267, TMEM273, TMEM33, TMEM35B, TMEM37, TMEM38A, TMEM39B, TMEM41A, TMEM42, TMEM43, TMEM44, TMEM45A, TMEM45B, TMEM47, TMEM50A, TMEM52, TMEM53, TMEM54, TMEM59, TMEM60, TMEM62, TMEM63B, TMEM68, TMEM71, TMEM79, TMEM86A, TMEM87A, TMEM87B, TMEM9, TMEM92, TMEM97, TMEM98, TMEM9B, TPRA1, VMA12, VMP1

Column: Table_1.xlsx-S3-Top30celltype-gene
Caption: Click here for additional data file
Genes (310): A2M, ABCC8, ACKR1, ACSL4, ACTA2, ADIRF, AEBP1, AGR2, AIF1, ALOX5AP, AMY2A, AMY2B, APOC1, APOD, APOE, AQP1, AREG, BANK1, BEX1, BGN, BTG1, BTG2, C11orf96, C19orf33, C1QA, C1QB, C1QC, C1R, C1S, CALCRL, CALD1, CAVIN2, CCDC80, CCL18, CCL19, CCL21, CCL4, CCL5, CCN1, CCN2, CD14, CD2, CD247, CD27, CD37, CD3D, CD3E, CD3G, CD48, CD52, CD68, CD69, CD7, CD74, CD79A, CD79B, CD9, CD93, CDH5, CEACAM5, CEACAM6, CEL, CELA2A, CELA2B, CELA3A, CELA3B, CHGA, CHGB, CLDN18, CLDN4, CLDN5, CLEC14A, CLPS, CLU, COL10A1, COL15A1, COL18A1, COL1A1, COL1A2, COL3A1, COL4A1, COL6A3, CORO1A, COXFA4L2, CPA1, CPA2, CPA3, CPB1, CPE, CRIP1, CSRP2, CST1, CST7, CTHRC1, CTRB1, CTRB2, CTRC, CTRL, CTSB, CTSD, CTSG, CTSS, CTSW, CXCL14, CXCR4, CYBA, DCN, DERL3, DLK1, EGFL7, ELF3, ENG, EPAS1, EPCAM, ERO1B, EVL, FABP5, FBLN1, FCER1G, FCRL5, FKBP11, FKBP2, FN1, FTL, FXYD2, FXYD3, GAD2, GATA2, GATM, GCG, GIMAP7, GNAS, GNG11, GNLY, GP2, GPNMB, GZMA, GZMB, GZMK, H1-10, H4C3, HCST, HERPUD1, HIGD1B, HLA-DPA1, HLA-DPB1, HLA-DQA1, HLA-DQB1, HLA-DRA, HLA-DRB1, HLA-DRB5, HPGDS, HSP90B1, HSPA1A, HSPA1B, HSPG2, HYAL2, IAPP, IGFBP5, IGFBP7, IGLL5, IL33R, IL7R, INS, IRF8, ITGB2, ITM2C, JCHAIN, JSRP1, KIT, KLK1, KLRB1, KRT18, KRT19, KRT7, KRT8, LAPTM5, LCN2, LGALS4, LHFPL6, LIMD2, LTB, LTC4S, LUM, LYZ, MAP1B, MCAM, MEIS2, MFGE8, MGP, MMP11, MMP7, MS4A1, MS4A2, MT1G, MT1M, MT2A, MUC1, MYH11, MYL9, MYLK, MZB1, NEUROD1, NHERF2, NKG7, NKX2-2, NOTCH3, PCSK1N, PDGFRB, PIM2, PLA2G1B, PLIN2, PLPP1, PLVAP, PNLIP, PNLIPRP1, POSTN, PPP1R14A, PPY, PRDX4, PRF1, PRSS1, PRSS3, PTGDS, PTGS1, PTPRC, PTPRCAP, PTPRN, RAC2, RAMP2, RAMP3, RARRES2, RBP4, RBP7, RDX, REG1A, REG1B, REG3A, REG3G, REG4, RGS1, RGS2, RGS5, RHEX, RPL13A, RPL21, RPL23A, RPLP2, RPS2, RPS27, RPS29, RPS6, RPSA, RPSA2, S100A6, S100A8, S100A9, S100P, SAMSN1, SCG3, SCG5, SCGN, SDF2L1, SEC11C, SERPINF1, SFRP2, SFRP4, SHISAL2B, SLC18A2, SLC30A8, SLCO2A1, SLPI, SMIM14, SMIM22, SOCS1, SOD3, SPARC, SPARCL1, SPCS2, SPCS3, SPINK1, SPINT2, SPP1, SPRY1, SRGN, SSR3, SSR4, SST, STC1, STMN2, SYCN, TACSTD2, TAGLN, TCL1A, TENT5C, TFF1, TFF2, TFF3, TNFRSF17, TPM2, TPSAB1, TSPAN8, TTR, TYROBP, VIM, VPREB3, VWA5A, VWF, WFDC2, XBP1

Column: Table_1.xlsx-S5-Endo-gene
Caption: Click here for additional data file
Genes (144): ACKR1, ACTN1, ADAMTS1, ADAMTS4, ADAMTS6, ADGRG6, ADIRF, ADM, AKAP12, AMY2A, APOLD1, ATOH8, ATP1B3, C11orf96, C7, CA4, CALCRL, CAVIN2, CCL14, CCL21, CCN2, CD320, CD36, CDH5, CDKN1A, CEBPD, CEL, CELA2A, CELA3A, CELA3B, CFH, CLDN5, CLPS, CLU, COL15A1, COL4A1, COL4A2, CPA1, CPA2, CPB1, CPE, CTRB1, CTRC, CTSC, CXCL12, CXCL2, DDIT4, DEPP1, DNAJB1, DNASE1L3, DUSP1, DUSP23, DUSP6, EDN1, EMP1, ENPP2, F2RL3, FABP4, FABP5, FAM107A, FBLN5, FN1, FSCN1, FXYD2, GADD45B, GJA4, GJA5, GP2, HERPUD1, HEY1, HSPA1A, HSPA1B, HSPG2, HTRA1, ICAM2, IGF2, IGFBP3, IGFBP5, IGLL5, IL1R1, IL33, INHBB, INSR, IVNS1ABP, KCTD12, LAMA4, LAMB1, LIFR, LRRC32, LTBP4, MADCAM1, MARCKSL1, MGP, MMP2, MMRN1, MT1A, MT1E, MT1M, MT1X, MT2A, MYO1B, NNMT, NPC2, NR2F2, NUDT4, P2RY6, PCDH17, PLA2G1B, PNLIP, POSTN, PRCP, PRSS1, PRSS3, PTGDS, RGCC, RHOB, S100A6, SAT1, SELE, SELENOP, SELP, SEMA3G, SLC4A4, SOCS3, SOX4, SPARC, SPP1, SPRY1, SRGN, SRP14, STC1, STMN1, SYCN, TCIM, TFPI, TIMP1, TM4SF1, TMEM176A, TMEM176B, TRIB1, UBC, VWA1, ZFP36, ZNF385D

Column: Table_1.xlsx-S6-Myeloid-gene
Caption: Click here for additional data file
Genes (222): A2M, ADM, AGRP, ANGPTL4, AP1S2, APOBEC3A, APOC1, APOE, AREG, ASB2, BATF3, BCL11A, BIRC3, C12orf75, C1QA, C1QB, C1QC, C1orf54, C3, CADM1, CCDC50, CCL17, CCL19, CCL2, CCL20, CCL22, CCL7, CCL8, CCND1, CCR7, CD1A, CD1C, CD1E, CD300E, CD36, CD48, CD74, CD81, CFP, CHI3L1, CHIT1, CKLF, CLEC10A, CLEC12A, CLEC9A, CLIC2, CLIC3, CLNK, CORO1A, CPM, CPNE3, CPVL, CRIP1, CSF2RA, CSF3R, CST3, CST7, CSTA, CSTB, CTSC, CTSL, CTSS, CXCL10, CXCL11, CXCL3, CXCL5, CXCL9, CXCR3, DAB2, DERL3, DNASE1L3, DUSP4, DUSP5, DUSP6, EBI3, EPSTI1, ERO1A, F13A1, FABP4, FCER1A, FCGBP, FCGR3B, FCN1, FGL2, FN1, FOLR2, FSCN1, FUCA1, GBP1, GBP5, GIMAP7, GPNMB, GPR157, GPR34, GZMB, HERC5, HK2, HLA-DOB, HLA-DPA1, HLA-DPB1, HLA-DQA1, HLA-DQA2, HLA-DQB1, HLA-DQB2, HLA-DRA, HLA-DRB1, HLA-DRB5, ID2, IDO1, IFI27, IFI44L, IFI6, IFIT1, IFIT2, IFIT3, IFITM1, IFITM3, IL1RN, IL32, IL7R, IRF4, IRF7, IRF8, ISG15, ISG20, ITM2C, JAML, JCHAIN, KLF2, LAD1, LAMP3, LGALS2, LGMN, LILRA4, LIPA, LRRC26, LTB, LY6E, LYST, LYZ, MAP3K13, MARCKSL1, MARCO, MCEMP1, MIF, MMP9, MNDA, MPEG1, MS4A6A, MSR1, MT1G, MT1X, MX1, MX2, MZB1, MZT2A, NAAA, NCF1, NDRG1, NDRG2, NUB1, NUPR1, OAS1, PARP14, PKIB, PLAC8, PLD3, PLD4, PLIN2, PLTP, POU2F2, PPA1, PPP1R14A, PPP1R14B, PTGDS, PTPRCAP, PTPRS, REL, RETN, RGS1, RIPOR2, RNASE1, RNASE6, RSAD2, S100A12, S100A4, S100A8, S100A9, S100B, SAMD9L, SCT, SEC61B, SELENOP, SELL, SERPINF1, SLAMF7, SLC11A1, SLC1A3, SLC2A1, SLC2A3, SLC40A1, SLCO2B1, SMPD3, SNX3, SPIB, SPP1, STAT1, STK4, TACSTD2, TCF4, TCL1A, TGM2, TKT, TNFSF10, TREM2, TSPAN13, TXN, UBD, UGCG, VCAN, WDFY4, YWHAH

Column: Table_1.xlsx-S7-B-lineage-gene
Caption: Click here for additional data file
Genes (59): ACTB, ARHGAP24, ARHGDIB, BANK1, BTG1, CD37, CD52, CD69, CD74, CD79B, CD83, CORO1A, CXCR4, DERL3, ERLEC1, ERN1, FCER2, FKBP11, FKBP2, H1-10, HERPUD1, HLA-DPA1, HLA-DPB1, HLA-DQA1, HLA-DQB1, HLA-DRA, HLA-DRB1, HSP90B1, HSPA1A, HSPA1B, HVCN1, IGLL5, IRF8, ITM2C, JCHAIN, JSRP1, JUN, LAPTM5, LIMD2, LMAN1, LTB, MS4A1, MZB1, NUCB2, PRDX4, REL, RGS1, RRBP1, SDF2L1, SEC11C, SELENOS, SMIM14, SPCS3, SSR3, SSR4, TCL1A, TNFRSF17, VPREB3, XBP1

Column: Table_1.xlsx-S9-immune_score-M1_Polarization
Caption: Click here for additional data file
Genes (21): CCL5, CCR7, CD40, CD80, CD86, CXCL10, CXCL11, CXCL9, FCGR1A, IDO1, IL12A, IL1A, IL1B, IL23A, IL6, IRF1, IRF5, KYNU, MARCO, NOS2, TNF

Column: Table_1.xlsx-S9-immune_score-M2_Polarization
Caption: Click here for additional data file
Genes (49): ARG1, ARG2, CCL13, CCL17, CCL18, CCL20, CCL22, CCL24, CCL4, CD163, CD200R1, CD274, CD276, CLEC7A, CSF1R, CTSA, CTSB, CTSC, CTSD, EGF, FASLG, FCER2, FCGR2A, FCGR2B, FN1, IL10, IL1R2, IL1RN, IL4R, IRF4, LYVE1, MARCO, MMP14, MMP19, MMP9, MRC1, MSR1, PDCD1LG2, TGFB1, TGFB2, TGFB3, TNFSF12, TNFSF8, VEGFA, VEGFB, VEGFC, VEGFD, VTCN1, WNT7B

Column: Table_1.xlsx-S9-immune_score-Anti_inflammatory
Caption: Click here for additional data file
Genes (10): IL10, IL11, IL13, IL18BP, IL1R2, IL1RN, IL4, TGFB1, TNFRSF1A, TNFRSF1B

Column: Table_1.xlsx-S9-immune_score-Pro_inflammatory
Caption: Click here for additional data file
Genes (10): CCL13, CCL17, CCL2, CCL22, CCL3, CCL5, CCL7, CCL8, IL1B, TNF

Column: Table_1.xlsx-S9-immune_score-Immune_surveillance
Caption: Click here for additional data file
Genes (5): HLA-A, HLA-B, HLA-C, MICA, MICB
